Source: Rummagene, which extracts columns of genes from supplementary tables. Genes are given as human symbols even where the study used another organism, and not in the table's order.

Genes (12): ABCA13 FARP1 FDFT1 IFT38 PPFIA4 PRPS1 RAD54L2 RBM15 RBM6 RPF1 ZNF236 ZRANB3
Column: 13023_2014_190_MOESM1_ESM.docx-0-Gene; 13023_2014_190_MOESM3_ESM.docx-2-Gene

Genes (72): ABCA13 ACMSD ADGRA2 ATP8B2 BUB3 CD109 CD1C CDHR2 CEP128 CFAP46 CLK2 COL17A1 CPQ CWH43 DST ENTREP3 FARP1 FDFT1 FREM2 FRG2C GAD1 GNE GPRIN2 HGD HMCN1 HOMEZ ITIH2 KIF26B LCE2B LYPLAL1 MAML1 MIIP MOAP1 MRPL19 MST1R MUC20 NCKAP5 NR0B2 OAZ3 OR2B11 PCSK5 PDE6A PDZD7 PLXNA4 PPFIA4 PRCC PXMP2 RAD54L2 RBM15 RBM6 RPF1 SIRAL1 SLIT1 SUCO TAF5L TAS2R10 TAS2R7 TET2 TGS1 TLN1 TRIM24 TRIM45 TRIM5 TTC29 TUT4 VSIG10 WDR49 XRCC5 ZCCHC7 ZNF16 ZNF789 ZRANB3
Column: 13023_2014_190_MOESM3_ESM.docx-0-Gene

Genes (17): CENPQ CTSA GPSM2 HAVCR1 HRC KRT24 KRTAP4-9 LCE4A OR13C2 OR13C5 OR4X1 OR51F1 OR5H6 PRDM2 RMDN2 TENT5A TPTE
Column: 13023_2014_190_MOESM3_ESM.docx-1-Gene

Paper: PMC4272780
